Source: Rummagene, which extracts columns of genes from supplementary tables. Genes are given as human symbols even where the study used another organism, and not in the table's order.

Genes (21): AEBP1, ATP5PF, B3GNT2, CLEC1B, COL1A1, COL1A2, COL3A1, COL6A1, CUX2, ERN1, KLHL25, LCN2, LCT, NCAM1, NDUFB3, P3H2, PTPMT1, SNRPE, SPTSSA, STEAP4, TTC17
Column: v1.xml-Table_1-Gene_Symbol

Paper: PMC11813678
